Gene lists read by software from the paper's tables and supplementary files (Rummagene). Names were converted to human gene symbols, whatever the organism studied; row order is not kept.

Genes (2375): A1BG, A4GALT, AADAT, AAMP, AASS, AATF, ABCA1, ABCA3, ABCB1, ABCB10, ABCC10, ABCD1, ABCF1, ABCF2, ABHD11, ABHD13, ABHD14A-ACY1, ABHD17C, ABHD5, ABHD6, ABT1, ACAA1, ACAD9, ACADL, ACAP3, ACBD5, ACBD7, ACOT11, ACOT7, ACOX1, ACSL1, ACSS2, ACTN3, ACTR5, ACTR6, ACYP2, ADAM22, ADAM28, ADAM32, ADAMTS2, ADAMTS5, ADAMTSL5, ADCK2, ADGRF3, ADGRL2, ADGRL3, ADNP, ADPRHL1, ADPRS, AEBP1, AEBP2, AFF2, AFG1L, AFG2B, AFMID, AFTPH, AGAP3, AGBL2, AGBL3, AGBL5, AGL, AGO3, AGTR1, AHCTF1, AHNAK, AIPL1, AJUBA, AK8, AKAP12, AKAP14, AKAP7, AKAP8, AKR1B10, AKT1S1, ALDH1L1, ALDH6A1, ALG12, ALG5, ALK, ALKBH6, ALPK2, ALPK3, ALS2, ALYREF, AMER2, ANAPC2, ANK1, ANKEF1, ANKHD1, ANKHD1-EIF4EBP3, ANKMY1, ANKMY2, ANKRD11, ANKRD13B, ANKRD13C, ANKRD13D, ANKRD20A1, ANKRD33B, ANKRD36, ANKRD44, ANKRD50, ANKRD54, ANKS4B, ANKZF1, ANP32E, ANXA2, AP1AR, AP1S2, AP3B2, AP3S2, AP4E1, AP5Z1, APEH, APOA2, APOBEC3G, APOD, APOH, APOOL, ARFGAP2, ARGFX, ARGLU1, ARHGAP11A-SCG5, ARHGAP11B, ARHGAP28, ARHGAP42, ARHGAP5, ARHGEF11, ARHGEF18, ARID3A, ARID5B, ARL16, ARLN, ARMCX5-GPRASP2, ARPC4-TTLL3, ARPC5L, ARPIN-AP3S2, ARRDC1, ARRDC3, ARSD, ASAH2, ASB11, ASB7, ASCC1, ASH1L, ATAT1, ATF1, ATF4, ATF6B, ATF7-NPFF, ATG101, ATG12, ATG2A, ATG4D, ATG9A, ATP2A1, ATP5MF-PTCD1, ATP6AP2, ATP6V0A1, ATP6V0A4, ATP6V0C, ATP6V1A, ATP9B, ATRIP, AVPI1, AXDND1, B2M, B4GALT7, B9D2, BABAM2, BAG1, BAG4, BAIAP2L2, BAK1, BAMBI, BASP1, BATF3, BAZ2B, BBLN, BBS4, BBX, BCAT1, BCKDHA, BCKDK, BCL2L11, BCL2L2-PABPN1, BCL6, BCL7B, BCOR, BCS1L, BET1L, BFSP2, BIK, BIRC5, BIVM, BLOC1S4, BLOC1S5, BLOC1S6, BMF, BMI1, BMP4, BMP7, BNIP2, BOP1, BORCS8-MEF2B, BPNT2, BRD10, BRF2, BRMS1L, BROX, BRWD3, BSG, BTAF1, BTBD7, BTD, BTG1, BTG3, BTNL3, BTNL9, BYSL, BZW2, C11orf16, C11orf71, C12orf56, C12orf76, C13orf42, C17orf107, C17orf67, C19orf12, C19orf18, C19orf25, C19orf73, C1D, C1orf52, C21orf58, C21orf91, C22orf23, C2CD2L, C2orf69, C3, C4orf46, C5orf24, C6orf120, C7orf33, C8orf33, C8orf89, C9orf85, CA5B, CA6, CAB39L, CABP7, CACNG7, CACTIN, CALB2, CALM3, CAMK2N1, CAMKK2, CAND2, CAPN14, CAPNS1, CARD19, CASK, CASP10, CASP8, CASTOR2, CATSPER1, CATSPERQ, CBFA2T2, CBLN1, CBR1, CBX4, CBX5, CC2D1A, CC2D2B, CCAR1, CCAR2, CCDC110, CCDC112, CCDC13, CCDC136, CCDC141, CCDC149, CCDC17, CCDC170, CCDC178, CCDC180, CCDC192, CCDC30, CCDC32, CCDC40, CCDC47, CCDC51, CCDC62, CCDC85A, CCDC86, CCK, CCL28, CCNC, CCNE1, CCNE2, CCNF, CCNL1, CCNQ, CCT6A, CCT7, CD163L1, CD200R1, CD209, CD2BP2, CD46, CD58, CD63, CD8B2, CDAN1, CDC14A, CDC23, CDC37, CDC42EP2, CDC50A, CDC50B, CDC6, CDC73, CDCA5, CDCA7, CDHR3, CDIN1, CDIPT, CDK11A, CDK11B, CDK2, CDK4, CDK5R1, CDK5RAP1, CDK5RAP2, CDK9, CDKN1B, CDKN2AIP, CDNF, CDV3, CEBPB, CELA1, CENATAC, CENPF, CEP126, CEP170B, CEP290, CEP72, CEP85L, CERS5, CES4A, CETP, CFAP157, CFAP300, CFAP418, CFAP44, CFAP69, CFAP70, CFAP91, CFAP97, CFL2, CFLAR, CHCHD4, CHD2, CHGA, CHM, CHML, CHMP1A, CHMP1B, CHMP2A, CHMP4B, CHORDC1, CHRAC1, CHRDL2, CHRNA3, CHRNB1, CHRNB4, CHST14, CHST4, CHTOP, CIAO1, CIMAP3, CIMIP2A, CISD3, CITED2, CKAP4, CKLF-CMTM1, CLCN2, CLDN22, CLDN6, CLGN, CLIP3, CLK4, CLP1, CLPB, CLTB, CMPK1, CMSS1, CMTM7, CMYA5, CNEP1R1, CNGB3, CNKSR1, CNKSR2, CNKSR3, CNNM3, CNPY3-GNMT, CNPY4, COL15A1, COL17A1, COL23A1, COL5A1, COL6A5, COLGALT1, COMMD3-BMI1, COPA, CORO7, CORT, COX19, CPA2, CPHXL, CPNE2, CPNE3, CPNE8, CPOX, CPQ, CPSF6, CPT1A, CPT1C, CPT2, CPTP, CRCP, CREB3, CREB3L4, CREBRF, CREBZF, CREG1, CREM, CRIPT, CRNKL1, CRTC2, CRY2, CRYAB, CSNK1G2, CTCF, CTDSP2, CTH, CTNNAL1, CTPS1, CTSA, CTSK, CTXND1, CUL2, CUL3, CUL9, CXADR, CXCL11, CYB5R4, CYB5R5, CYGB, CYP19A1, CYP2R1, CYTIP, DAB2IP, DAGLB, DAPK3, DARS2, DBN1, DBNDD2, DBP, DBR1, DCAF10, DCAF15, DCAF16, DCAF4, DCDC1, DCPH1, DCTN5, DDAH2, DDI2, DDR1, DDTL, DDX17, DDX21, DDX39A, DDX41, DDX49, DDX51, DDX60L, DEF8, DEGS1, DELE1, DENND2A, DENND2C, DENND5B, DENR, DEPDC1, DEPDC5, DERL2, DERPC, DGCR6, DHDDS, DHODH, DHPS, DHX15, DHX37, DHX9, DIMT1, DIP2A, DIPK1A, DIPK2A, DIS3, DIS3L, DIS3L2, DLAT, DLEC1, DLX5, DMAP1, DMRT2, DMWD, DNAAF3, DNAH14, DNAH2, DNAH5, DNAH7, DNAI1, DNAI3, DNAJB12, DNAJB14, DNAJC25, DNAJC25-GNG10, DNAJC5, DNAL1, DNASE2, DNLZ, DNM2, DNPEP, DOHH, DOK7, DPAGT1, DPH1, DPH2, DPM2, DPY19L1, DST, DTYMK, DUSP2, DUXA, DVL1, DXO, DYNC1LI1, DYNC2I2, DYNLL2, DYRK2, E2F2, E4F1, EAF1, EBF3, EBNA1BP2, ECHDC3, ECSIT, EDNRA, EED, EEF1A2, EEF1AKMT2, EEF1AKMT4, EEF1AKMT4-ECE2, EEF2KMT, EFCAB12, EFCAB5, EFHC1, EFHD2, EFNA3, EFNA4, EFNB3, EGFLAM, EGLN2, EHD4, EID3, EIF1AD, EIF2B2, EIF2B5, EIF2S3, EIF3A, EIF3B, EIF3J, EIF4A3, EIF4EBP2, EIF4G1, EIF4H, EIF5A2, ELL, ELL2, ELL3, ELMOD2, ELMOD3, ELP2, ELP5, ELP6, EMC1, EMC10, EMG1, ENO1, ENSA, ENTREP3, EOMES, EPB41L3, EPHA10, EPHX3, EPHX4, EPM2AIP1, EPOP, ERAP1, ERCC1, ERGIC3, ERI3, ERMAP, ERV3-1-ZNF117, ETF1, ETV1, ETV3, EVI2A, EVI5L, EXD1, EXOC8, EXOSC10, EXOSC2, EXOSC4, EYA3, EYS, EZH2, F11R, F3, F9, FAABTP, FAAP100, FAAP20, FABP3, FAM120C, FAM124A, FAM13B, FAM162A, FAM174A, FAM193B, FAM216A, FAM217B, FAM25A, FAM47E-STBD1, FAM50A, FAM53C, FAM86B1, FAM89A, FAM89B, FAM91A1, FAM9A, FAM9B, FAR1, FARP2, FASN, FASTKD5, FAXC, FBL, FBLN2, FBXL12, FBXL14, FBXL4, FBXL6, FBXO21, FBXO24, FBXO46, FBXW9, FCGR2A, FDX2, FGD1, FGF18, FHAD1, FHIP2B, FIRRM, FKBP4, FKBP7, FLII, FLNA, FLT3LG, FLVCR1, FMC1-LUC7L2, FOLR1, FOXB1, FOXL1, FOXN2, FOXO3B, FPGT-TNNI3K, FRAT2, FRG2, FSBP, FSD1L, FSD2, FSIP1, FTO, FUNDC2, FUS, FUT4, FXR2, FYTTD1, FZR1, G2E3, GABARAPL1, GABPA, GABPB2, GABRP, GADD45A, GALNT12, GALNT4, GAN, GANAB, GAP43, GAR1, GATC, GATD3, GBP2, GBX2, GCDH, GCFC2, GCSH, GDE1, GDF11, GDI1, GEMIN4, GET3, GET4, GFOD1, GFOD2, GFPT2, GFRA3, GGPS1, GGT1, GGT6, GIN1, GIPC1, GK, GLG1, GLI3, GLIPR1L2, GLIS3, GLS, GLTP, GLUD1, GLUL, GLYATL1B, GMPPB, GMPS, GNAI2, GNAL, GNL1, GNPNAT1, GOLGA6A, GOLGA8M, GOLGB1, GON7, GPATCH11, GPATCH2L, GPATCH3, GPC4, GPR155, GPR161, GPR171, GPR27, GPR37L1, GPR4, GPRC5A, GPS1, GPX4, GRB2, GREB1, GRIA3, GRID2IP, GRK6, GRK7, GRWD1, GSTO2, GTF2A1, GTF2E2, GTF2F1, GTF3C4, GTPBP2, GTPBP3, GTPBP4, GUK1, GUSB, GVQW3, GXYLT1, GXYLT2, GYG2, H1-2, H2AC11, H2AC4, H2AC6, H2AZ1, H2BC1, H2BC11, H2BC15, H2BC21, H2BC5, H3-5, H3-7, H3C8, H3Y1, H4C11, H4C12, H4C2, H4C3, H4C5, HACD3, HARS2, HAUS2, HAUS3, HAUS6, HAVCR1, HBS1L, HCN2, HDAC1, HDAC2, HDAC6, HDDC2, HDHD3, HEATR3, HEATR4, HEBP2, HECA, HECTD3, HECTD4, HEMK2, HEPN1, HES1, HESX1, HEXIM2, HEY1, HGF, HHIPL1, HINFP, HIP1R, HIPK3, HIVEP3, HK2, HMBS, HMGCS1, HMGN4, HMGN5, HNRNPA3, HNRNPAB, HNRNPD, HNRNPK, HNRNPM, HNRNPU, HOXA9, HOXB2, HOXC10, HOXD1, HPCAL1, HRAS, HRG, HS3ST5, HSCB, HSD11B1L, HSF1, HSFX4, HSH2D, HSPA2, HSPH1, HTD2, HTRA2, HYI, IBTK, ICAM3, ID1, ID2, IDH3B, IER5, IER5L, IFI27, IFI30, IFIT5, IFNE, IFRD2, IFT70A, IFT80, IGFALS, IGFBP2, IGFBP5, IGFBP7, IGFLR1, IGSF5, IHO1, IKZF4, IKZF5, IL12RB2, IL1RAP, IL20RB, IL23A, IL31RA, IL6ST, IMP3, IMP4, IMPDH1, INCENP, ING2, ING4, INO80B, INPP5K, INTS1, INTS11, INTU, IPO11, IPO4, IPO5, IPO9, IQANK1, IQCJ-SCHIP1, IQCK, IRAK1, IRF2, IRF9, IRGQ, IRS1, IRS2, ISCA2, ISG20, IST1, ISY1, ISY1-RAB43, ITGA2, ITGA8, ITGB1BP2, ITPRIP, ITPRIPL2, JCHAIN, JKAMP, JMJD4, JPH2, JRKL, KASH5, KAT14, KAT5, KAT6A, KAZALD1, KAZN, KBTBD6, KCNA2, KCNA7, KCNAB1, KCND2, KCNH5, KCNMA1, KCNQ5, KCTD18, KCTD19, KCTD20, KCTD6, KDM4C, KDM5B, KDSR, KEAP1, KHDC1, KHDC4, KIAA0040, KIAA0319, KIAA0513, KIAA1191, KIAA1210, KIAA1586, KIF18B, KIF19, KIF1A, KIF3B, KIF5C, KIF7, KIFAP3, KIFC1, KIFC2, KLC3, KLC4, KLF10, KLF16, KLF4, KLF5, KLF7, KLHDC4, KLHL1, KLHL15, KLHL41, KLHL9, KLRD1, KMT2A, KMT2D, KMT5A, KMT5B, KNCN, KNG1, KPNA1, KPNA4, KPNB1, KPTN, KRABD4, KRAS, KRI1, KRT10, KRT12, KRT18, KRTCAP3, KTI12, L1TD1, L3MBTL2, LAMA4, LAP3, LASP1, LBH, LBHD1, LCLAT1, LCTL, LDAF1, LDHD, LEAP2, LEMD3, LENG1, LENG8, LIAS, LIG3, LIMD2, LIMS1, LIN28A, LIN28B, LIN54, LIPE, LIPT1, LIPT2, LLGL2, LLPH, LMNA, LMNB1, LOC112694756, LONP2, LOXL2, LPCAT3, LRBA, LRGUK, LRIG2, LRP12, LRP2BP, LRP5, LRPPRC, LRRC14, LRRC27, LRRC34, LRRC36, LRRC57, LRRN1, LRSAM1, LRTM3, LRTOMT, LSG1, LSM12, LSMEM2, LUC7L, LUC7L2, LUZP1, LVRN, LYN, LYPD5, LYPLA1, LYRM4, LYRM7, LYSMD1, LYSMD4, LYZ, LZTS2, MACF1, MACIR, MAGEE1, MAGEF1, MALT1, MAML1, MAMSTR, MAN2C1, MANBAL, MANEA, MAP1A, MAP1B, MAP1LC3B2, MAP1LC3C, MAP3K1, MAP3K11, MAP3K2, MAP3K7, MAP4K2, MAP6D1, MAPK13, MAPK3, MAPK8IP1, MAPKBP1, MAPT, MARCKS, MARCKSL1, MARF1, MARS2, MARVELD2, MAS1, MAST2, MAST3, MATCAP2, MATK, MATR3, MAX, MBD1, MBD6, MBNL2, MCEE, MCFD2, MCHR2, MCL1, MCM7, MCOLN2, MDM2, MDP1, ME2, MED12, MED17, MED24, MED26, MED28, MED29, MED31, MED4, MEF2D, MEIG1, MEIOB, MEP1B, METTL1, METTL16, METTL22, METTL2B, METTL4, METTL6, MEX3B, MFAP3, MFSD11, MFSD6, MGAM2, MGARP, MGAT2, MICAL1, MICAL3, MICOS13, MIMS2, MIP, MISFA, MKI67, MKRN1, MLF2, MLH1, MLKL, MLPH, MMACHC, MMADHC, MMP15, MMP24, MMP24-AS1-EDEM2, MMP9, MMS19, MOB1B, MOCS3, MON1A, MORC3, MPLKIP, MPPE1, MRM3, MRPL1, MRPL12, MRPL16, MRPL17, MRPL23, MRPL28, MRPL48, MRPL49, MRPL57, MRPS17, MRPS23, MRPS30, MS4A3, MSH6, MSL3B, MSR1, MSRB1, MSRB3, MT1A, MT1M, MTERF2, MTERF4, MTFMT, MTG1, MTHFD2, MTIF2, MTMR11, MTMR14, MTO1, MTOR, MTPN, MTREX, MTRF1L, MTSS2, MUC13, MUTYH, MVB12A, MVD, MVK, MXD3, MYBPC1, MYCL, MYG1, MYL6B, MYO15B, MYO18A, MYO1D, MYO1F, MYO3A, MYO5C, MYO9B, MYT1L, MZT1, NAA25, NAA60, NAA80, NAMPT, NANS, NAT9, NBDY, NBEA, NBL1, NCAPD2, NCAPH2, NCBP2AS2, NCK1, NCKAP5L, NCS1, NDST2, NDST3, NDUFAF5, NDUFAF7, NDUFAF8, NDUFC2-KCTD14, NDUFS2, NDUFV1, NEDD9, NEFL, NEFM, NEK10, NEK9, NELFCD, NES, NEUROG1, NF2, NFAT5, NFATC2IP, NFIA, NFIB, NFIL3, NFKBID, NFYA, NHEJ1, NIBAN1, NINL, NIP7, NKAIN2, NKX6-2, NLGN2, NLRP8, NME3, NME6, NMNAT1, NMT1, NMT2, NOBOX, NOC2L, NOC4L, NOCT, NOL11, NOL4, NOL6, NOL9, NOLC1, NOM1, NONO, NOP14, NOP9, NOPCHAP1, NOSTRIN, NPAP1, NPIPA5, NPIPB11, NPIPB4, NPNT, NQO2, NR1D2, NR2F6, NRBF2, NRDC, NRF1, NSD1, NSMAF, NT5C1B-RDH14, NT5C3B, NT5DC2, NT5M, NTMT1, NTN4, NTNG2, NUAK2, NUBP1, NUBP2, NUBPL, NUCB1, NUDT1, NUDT14, NUDT15, NUDT4B, NUDT9, NUP155, NUP62CL, NXPE3, OAZ3, OCLN, OGDHL, OLAH, OLFM2, OPA3, OPN3, OPTN, OR2M7, OR3A1, ORMDL3, OSBPL6, OSGIN2, OTUD1, OVCA2, P3R3URF-PIK3R3, PABPC3, PABPN1, PAGE4, PAGE5, PALM3, PALS1, PANK2, PAPLN, PAPOLG, PAQR4, PARD6B, PATZ1, PAX6, PBDC1, PBX3, PCBD2, PCDH19, PCDH8, PCDH9, PCDHGA1, PCDHGA12, PCDHGB1, PCDHGC3, PCNX2, PCSK7, PCYT1B, PCYT2, PDCD11, PDE11A, PDE12, PDE1A, PDE6D, PDGFD, PDK2, PDLIM5, PDP2, PDZD8, PEG3, PELP1, PET117, PEX39, PEX5L, PFAS, PFKFB3, PGA5, PGAP6, PGBD2, PGBD3, PGM1, PGM2L1, PGP, PGPEP1L, PGRMC1, PHACTR4, PHF10, PHF23, PHKB, PHKG1, PHOSPHO2-KLHL23, PHRF1, PHYH, PHYHD1, PIERCE2, PIGG, PIGL, PIGW, PIH1D1, PIH1D2, PIK3C3, PIK3CB, PIK3R4, PIM1, PIMREG, PIN4, PIP4P1, PIP5K1A, PITPNM1, PIWIL1, PIWIL4, PJVK, PKD2L2, PKHD1L1, PKIB, PLA2G6, PLA2R1, PLCD3, PLCD4, PLCH1, PLCL2, PLD2, PLD3, PLEKHA4, PLEKHB2, PLEKHH2, PLEKHM1, PLEKHO2, PLIN2, PLK2, PLK4, PLPP1, PLPP2, PLPP3, PLPP5, PLPP7, PLXNA1, PLXNA2, PM20D2, PMEPA1, PMPCA, PMPCB, PNISR, PNMA1, PNO1, PNP, PNRC1, PNRC2, POFUT2, POGLUT1, POLDIP3, POLE3, POLG, POLH, POLR2B, POLR3F, POLR3H, POLRMT, POMC, POPDC3, POU2F2, POU3F1, POU5F1, PPFIBP1, PPL, PPM1L, PPM1M, PPP1R14B, PPP1R15A, PPP1R2, PPP1R3B, PPP1R3F, PPP2CB, PPP2R2C, PPP2R5A, PPP4R3A, PPTC7, PRAF2, PRAME, PRG4, PRICKLE1, PRKAA1, PRKAA2, PRKCA, PRKCZ, PRKDC, PRMT3, PRMT7, PROCR, PRORP, PROX2, PRP4K, PRPF31, PRPF38B, PRPF39, PRPF40B, PRPF8, PRPSAP2, PRR32, PRR36, PRR5-ARHGAP8, PRRC2A, PRRG1, PRRG2, PRRT3, PSKH1, PSMC3, PSME4, PSPC1, PSPH, PSTK, PSTPIP2, PTBP1, PTBP3, PTCD1, PTCD2, PTF1A, PTK7, PTMS, PTP4A1, PTPMT1, PTPN11, PTPN18, PTPRJ, PTRH1, PUF60, PUM1, PURA, PUS1, PUS3, PWWP2A, PXMP2, PXMP4, PYURF, QNG1, QSOX1, R3HCC1L, RAB13, RAB14, RAB1B, RAB3IP, RAB42, RAB5A, RAB6A, RAB9A, RABGEF1, RAD21L1, RAD52, RAF1, RALGAPA1, RANBP17, RANBP6, RAP1GDS1, RASA2, RASGRF1, RASIP1, RASL11B, RB1CC1, RBAK, RBAK-RBAKDN, RBBP6, RBBP9, RBFA, RBM10, RBM14, RBM25, RBM28, RBM3, RBM5, RBM6, RBM7, RBP1, RCL1, RDM1, REEP4, REEP5, RELB, RELL2, RELN, RESP18, REST, RETSAT, REXO4, RFC2, RFC3, RFC5, RFK, RFPL2, RFPL3, RFPL4A, RFTN2, RFX1, RFX3, RFX4, RFXANK, RGCC, RGPD2, RGPD3, RGPD4, RGS10, RGS18, RGS5, RGS8, RHOF, RHOT2, RHOXF2B, RIBC1, RIC8A, RIDA, RIMKLB, RIMS3, RIN3, RIPK1, RIPK4, RIT1, RMND1, RMND5B, RNASEH2C, RNASET2, RNF11, RNF121, RNF141, RNF168, RNF19B, RNF227, RNF31, RNF6, RNF7, RNGTT, RNMT, RNPEPL1, ROCK2, ROR2, RORA, RP2, RPAP1, RPF2, RPGRIP1, RPGRIP1L, RPH3AL, RPL13, RPL22, RPL22L1, RPL7L1, RPN1, RPRD1B, RPS19BP1, RPS6KA1, RPS6KA2, RPS6KB1, RPSA2, RRAGD, RREB1, RRM1, RRP12, RRP1B, RRP36, RRP7A, RRP9, RRS1, RSBN1, RSPH10B, RSRP1, RUNDC1, RUNX2, RUSC2, RWDD2A, RXFP1, RXRA, RYBP, RYK, RYR1, S100A11, S100A4, SAC3D1, SACK1D, SAFB, SAFB2, SAMD8, SAR1B, SART1, SASH1, SATB1, SAXO2, SBDS, SBNO1, SCAF4, SCAMP5, SCD, SCN7A, SCO1, SCPEP1, SDC2, SDHAF2, SDHD, SEC24C, SEC24D, SEC31B, SEC61A1, SEC63, SEL1L2, SELENOM, SELENON, SELENOO, SEMA6A, SENP3, SENP5, SERBP1, SERPINB1, SERTAD1, SERTAD2, SESN2, SETD1A, SETD2, SETMAR, SF3A2, SFXN5, SGCB, SGK1, SGK3, SGSM3, SGTB, SH2D1A, SH3BGRL3, SH3BP1, SH3BP5L, SH3GL1, SHANK2, SHARPIN, SHC4, SHH, SHISAL1, SHLD3, SHMT1, SHOX2, SHQ1, SHROOM1, SHROOM3, SIK3, SINHCAF, SIRT1, SIRT2, SIRT3, SIRT4, SIRT5, SIX4, SLC12A6, SLC16A1, SLC16A6, SLC17A2, SLC17A7, SLC1A4, SLC1A6, SLC20A2, SLC24A1, SLC25A16, SLC25A29, SLC25A31, SLC25A35, SLC25A36, SLC25A44, SLC25A48, SLC27A1, SLC2A1, SLC2A4RG, SLC34A2, SLC35E1, SLC35F2, SLC35F3, SLC37A3, SLC38A2, SLC39A11, SLC39A9, SLC3A2, SLC43A1, SLC44A5, SLC47A1, SLC4A11, SLC4A1AP, SLC4A8, SLC50A1, SLC5A9, SLC60A2, SLC68A1, SLC6A3, SLC6A8, SLC7A14, SLC7A5, SLC7A6, SLC7A6OS, SLC9A7, SLC9C2, SLMAP, SMARCA1, SMARCD3, SMCO1, SMDT1, SMG5, SMIM1, SMIM10L1, SMIM12, SMIM7, SMOX, SMPDL3A, SMU1, SNAI3, SNAPC4, SNCAIP, SNCB, SNF8, SNN, SNRNP48, SNUPN, SNX8, SOHLH1, SOX11, SOX4, SP6, SPANXN3, SPATA13, SPATA17, SPATA33, SPCS3, SPESP1, SPHK2, SPINK5, SPMIP9, SPO11, SPP1, SPRED2, SPRY1, SPRY4, SPSB4, SPTY2D1, SRA1, SREBF1, SRGAP2, SRGAP2C, SRGAP3, SRM, SRR, SRRD, SRRT, SRSF1, SRSF10, SRSF2, SRSF3, SRSF6, SRSF8, SSC4D, SSH2, ST3GAL1, ST3GAL2, ST6GAL1, ST6GALNAC2, ST8SIA1, STAG2, STAM, STARD10, STARD4, STC2, STEAP1, STEAP1B, STIM1, STK10, STK17A, STOM, STON1, STON1-GTF2A1L, STON2, STRA8, STRC, STX10, STX5, STXBP1, STXBP2, STXBP5L, STYX, SUGP1, SUPT16H, SUPT4H1, SUPT5H, SURF6, SUZ12, SWSAP1, SYCE1L, SYCE2, SYS1, SYT5, SZT2, TAF11, TAF13, TAF1C, TAF1D, TAF7, TAF7L, TAFA1, TANGO6, TAT, TBC1D19, TBC1D2, TBC1D7-LOC100130357, TBL3, TBXT, TCEA1, TCEANC, TCEANC2, TCF19, TCF4, TCF7L2, TCHH, TCP11, TCTA, TDRD9, TEAD2, TEAD4, TENT5A, TENT5D, TEPSIN, TERF1, TERF2IP, TESK2, TFAM, TFAP2A, TFAP2C, TFCP2, TFDP2, TFIP11, TFPT, TGDS, TGIF2LX, TGOLN2, THAP11, THAP12, THAP2, THAP6, THBS1, THBS3, THOC5, THRA, TIA1, TIAL1, TICAM2, TIGD1, TIGD6, TIMM10B, TIMM13, TIMM29, TIMM50, TJP2, TK1, TKTL1, TLCD4-RWDD3, TLNRD1, TMA16, TMC6, TMCC3, TMED1, TMED3, TMED5, TMED7, TMED9, TMEM100, TMEM106A, TMEM139, TMEM164, TMEM165, TMEM167B, TMEM182, TMEM203, TMEM223, TMEM234, TMEM263, TMEM267, TMEM271, TMEM33, TMEM41B, TMEM70, TMEM86A, TMPRSS9, TMSB15B, TMTC1, TMUB2, TNF, TNFAIP8L2-SCNM1, TNFRSF12A, TNFRSF1B, TNFRSF8, TNFSF9, TNK2, TNNI3, TOE1, TOM1, TOMM22, TOMM40, TOP3A, TOP6BL, TOR1AIP2, TOR1B, TP53TG3D, TPBG, TPD52L2, TPM3, TPPP3, TPRG1L, TPRN, TPST1, TPST2, TPTE, TRA2A, TRA2B, TRAF4, TRAPPC11, TRAPPC12, TRAPPC14, TRAPPC6B, TRDMT1, TRIM16, TRIM23, TRIM24, TRIM28, TRIM39, TRIM39-RPP21, TRIM4, TRIM41, TRIM49B, TRIM5, TRIM6-TRIM34, TRIP10, TRIR, TRMT1, TRMT10A, TRMT2A, TRNAU1AP, TRPM3, TRPM8, TRPV3, TRRAP, TSACC, TSC2, TSKS, TSLIG2, TSLIG3C, TSNAXIP1, TSPAN13, TSPAN31, TSPAN4, TSPAN9, TSPEAR, TSR1, TTC13, TTC14, TTC23, TTC23L, TTC27, TTC38, TTC6, TTC7A, TUBA1A, TUBA3C, TUBA3E, TUBB1, TUBB2A, TUBGCP5, TUFM, TUFT1, TUG1, TUT4, TVP23C, TVP23C-CDRT4, TWNK, TXNDC5, TXNL4A, TYRO3, TYW1B, TYW2, TZMP1, UBA2, UBASH3B, UBE2J1, UBE2L5, UBE2M, UBE2O, UBE4A, UBP1, UBQLN2, UBR7, UBXN2A, UBXN2B, UBXN7, UBXN8, UEVLD, UFD1, UNC119, UPF1, UPF2, UPK3BL2, UQCC3, UQCC4, UQCC5, UQCRHL, URB1, URGCP-MRPS24, URI1, USE1, USF2, USP12, USP28, USP29, USP38, USP40, USP42, USPL1, UTP14C, UTP15, UTP20, UTP23, UTP25, UTP3, UTRN, VAMP1, VAPA, VASP, VCP, VCPKMT, VEZT, VHL, VMP1, VPS11, VPS16, VPS26B, VPS52, VPS53, VPS54, VRTN, VSIG10, VTI1A, WDR24, WDR27, WDR3, WDR36, WDR38, WDR43, WDR45, WDR47, WDR5, WDR55, WDR73, WDR77, WDR82, WDR83, WDR87, WFIKKN2, WHR1, WNK3, WSB1, WTIP, WWTR1, XAB2, XPNPEP3, XPO1, XPO7, XRCC3, YAF2, YARS1, YBEY, YBX1, YIPF4, YJU2, YKT6, YLPM1, YME1L1, YOD1, YPEL2, YRDC, YTHDF2, YY1, ZBBX, ZBED11, ZBED6, ZBED8L, ZBTB1, ZBTB18, ZBTB20, ZBTB24, ZBTB3, ZBTB34, ZBTB46, ZC3H4, ZC3HAV1, ZCCHC12, ZDHHC14, ZDHHC17, ZDHHC20, ZDHHC24, ZEB1, ZER1, ZFAND1, ZFAND4, ZFP28, ZFP36L1, ZFP36L2, ZFP37, ZFPM1, ZFTA, ZFX, ZFYVE1, ZFYVE19, ZFYVE27, ZHX1-C8orf76, ZIC3, ZIC5, ZKSCAN8, ZMAT3, ZMYM1, ZNF100, ZNF101, ZNF114, ZNF117, ZNF12, ZNF124, ZNF141, ZNF165, ZNF169, ZNF174, ZNF208, ZNF212, ZNF217, ZNF224, ZNF23, ZNF230, ZNF233, ZNF234, ZNF248, ZNF25, ZNF253, ZNF256, ZNF260, ZNF266, ZNF268, ZNF273, ZNF276, ZNF283, ZNF286A, ZNF296, ZNF300, ZNF317, ZNF326, ZNF329, ZNF331, ZNF335, ZNF343, ZNF345, ZNF347, ZNF350, ZNF354C, ZNF37A, ZNF394, ZNF408, ZNF418, ZNF429, ZNF430, ZNF441, ZNF451, ZNF460, ZNF473, ZNF485, ZNF486, ZNF492, ZNF518A, ZNF530, ZNF534, ZNF544, ZNF550, ZNF551, ZNF560, ZNF565, ZNF568, ZNF575, ZNF576, ZNF578, ZNF581, ZNF582, ZNF592, ZNF605, ZNF609, ZNF611, ZNF613, ZNF614, ZNF621, ZNF622, ZNF639, ZNF653, ZNF658, ZNF66, ZNF660-ZNF197, ZNF667, ZNF668, ZNF669, ZNF670, ZNF674, ZNF675, ZNF676, ZNF678, ZNF681, ZNF687, ZNF691, ZNF695, ZNF7, ZNF700, ZNF701, ZNF705D, ZNF707, ZNF713, ZNF716, ZNF718, ZNF723, ZNF724, ZNF726, ZNF728, ZNF729, ZNF730, ZNF736, ZNF74, ZNF749, ZNF75A, ZNF75D, ZNF766, ZNF773, ZNF777, ZNF789, ZNF79, ZNF790, ZNF791, ZNF793, ZNF8, ZNF808, ZNF816, ZNF823, ZNF830, ZNF836, ZNF839, ZNF841, ZNF844, ZNF852, ZNF865, ZNF880, ZNF883, ZNF92, ZNF98, ZNF99, ZNFX1, ZNG1B, ZNHIT2, ZNHIT6, ZPR1, ZRANB2, ZRANB3, ZSCAN18, ZSCAN20, ZSCAN32, ZSCAN4, ZSCAN5A, ZSCAN5C, ZZEF1, ZZZ3
Column: deaf238_supplementary_table_s2.xlsx-Sheet1-Supplementary_Table_S2_A_Compiled_List_of_Human_ZGA_Genes_from_Published_Studies

Paper: PMC12864151
